Source: Rummagene, which extracts columns of genes from supplementary tables. Genes are given as human symbols even where the study used another organism, and not in the table's order.

Genes (14): PSMD1, RPS13, RPS15, RPS16, RPS17, RPS18, RPS19, RPS20, RPS21, RPS23, RPS24, RPS25, RPS26, RPS5
Column: 12874_2024_Article_2251.nxml-Table_7-Identifier

Paper: PMC11149236
